Paper: PMC11116641
Gene lists read by software from the paper's tables and supplementary files (Rummagene). Names were converted to human gene symbols, whatever the organism studied; row order is not kept.

Column: Table_1.xlsx-Supplementary_Table_1-Unnamed_1
Genes (14): FOXO1, TP53, TERT, TNRC6B, C11orf65, SYNE1, BABAM2, SIRT3, GREB1, SULT1B1, LOC124903162, PTPRR, MCM8, PDLIM5

Column: Table_1.xlsx-Supplementary_Table_2-Unnamed_1
Genes (15): STN1, TP53, SULT1B1, C11orf65, BABAM2, FOXO1, ACTRT3, MCM8, SYNE1, SIRT3, TNRC6B, PTPRR, LOC124903162, GREB1, PDLIM5

Column: Table_1.xlsx-Supplementary_Table_3-Unnamed_1
Genes (12): SIRT3, FOXO1, MCM8, LOC124903162, TNRC6B, TP53, SULT1B1, GREB1, BABAM2, C11orf65, SYNE1, PTPRR

Column: Table_1.xlsx-Supplementary_Table_4-Unnamed_1
Genes (10): MCM8, C11orf65, PTPRR, SIRT3, BABAM2, ACTRT3, LOC124903162, SYNE1, SULT1B1, GREB1
